Gene lists read by software from the paper's tables and supplementary files (Rummagene). Names were converted to human gene symbols, whatever the organism studied; row order is not kept.

Genes (47): ADAR, AQR, BUD13, CELF1, DAZAP1, EFTUD2, EIF4G1, EWSR1, FUBP1, GEMIN5, GPKOW, HNRNPC, HNRNPU, KHDRBS1, KHSRP, MAGOH, MATR3, NCBP2, NONO, PABPC1, PCBP1, PCBP2, PPIG, PRPF4, PRPF6, PSIP1, PTBP1, PUF60, QKI, RAVER1, RBM15, RBM22, RBM39, RPS10, RPS19, RPS3A, SAFB2, SART3, SF1, SF3A3, SF3B4, SMN1, SMNDC1, SND1, SNRNP200, SRSF1, SUGP2
Column: 41467_2024_55607_MOESM1_ESM.pdf-5-Target_RBP_NMD; 41467_2024_55607_MOESM1_ESM.pdf-7-Target_RBP_NMD

Genes (6): TIAL1, U2AF1, U2AF2, UPF1, UPF2, ZRANB2
Column: 41467_2024_55607_MOESM1_ESM.pdf-6-TARDBP; 41467_2024_55607_MOESM1_ESM.pdf-8-TARDBP

Genes (15): HNRNPC, HNRNPU, KHDRBS1, NONO, PCBP2, PTBP1, RBM22, SF3A3, SF3B4, SMNDC1, SND1, SRSF1, TARDBP, U2AF1, U2AF2
Column: 41467_2024_55607_MOESM1_ESM.pdf-9-RBP

Genes (10): BUD13, CASC3, KHSRP, PCBP1, PPP1R8, RAVER1, SMG1, SMG6, SMN1, STAU1
Column: 41467_2024_55607_MOESM1_ESM.pdf-11-RBP_NMD

Genes (10): CCAR2, CELF1, DDX5, KHDRBS3, PCBP2, PSIP1, PTBP3, RAVER1, SMNDC1, TRA2A
Column: 41467_2024_55607_MOESM1_ESM.pdf-12-RBP_NMD

Genes (9): AGO2, DDX42, GPKOW, HNRNPK, NCBP2, PSIP1, QKI, RBM25, ZRANB2
Column: 41467_2024_55607_MOESM1_ESM.pdf-13-RBP_NMD; 41467_2024_55607_MOESM1_ESM.pdf-16-RBP_NMD

Paper: PMC11772838
